Paper: PMC11673566
Gene lists read by software from the paper's tables and supplementary files (Rummagene). Names were converted to human gene symbols, whatever the organism studied; row order is not kept.

Column: ja4c14554_si_001.pdf-5-N1
Genes (5): C4A, C5, C2, C3, C6

Column: ja4c14554_si_001.pdf-12-Cl31
Genes (9): C5, C7, C4A, C6, NUCLEOLIN, C2, C3, TBL1XR1, C9
